Paper: PMC8831956
Gene lists read by software from the paper's tables and supplementary files (Rummagene). Names were converted to human gene symbols, whatever the organism studied; row order is not kept.

Column: JCMM-26-1332-s008.docx-0-PC3-DR_compared_to_PC3
Caption: DOC‐resistant sublines. The 10 most upregulated proteins in resistant cells are listed in Table **S1**  Table S1  Click here for additional data file
Genes (10): ABCB1, ALDH1A3, BAIAP2L1, GAP43, IL13RA2, MAGED2, MET, NUDCD3, PFKM, SYPL1

Column: JCMM-26-1332-s008.docx-0-DU145-DR_compared_to_DU145
Caption: DOC‐resistant sublines. The 10 most upregulated proteins in resistant cells are listed in Table **S1**  Table S1  Click here for additional data file
Genes (10): ABCB1, CALD1, CAVIN2, EHD2, LIMCH1, LMO7, MISP, MVP, PDLIM5, TAOK3
